Gene lists read by software from the paper's tables and supplementary files (Rummagene). Names were converted to human gene symbols, whatever the organism studied; row order is not kept.

Genes (9): CCL11 CCL2 CCL20 CCL3 CCL4 CCL5 CCL7 CX3CL1 CXCL14
Column: v1.xml-Table_2-Chemokine

Genes (11): CD47 CTLA4 FASLG IDO1 IL10 IL6 LGALS9 PDCD1LG2 TDO2 TGFB1 VEGFA
Column: v1.xml-Table_3-Markers_and_Index

Paper: PMC5539917
